Paper: PMC11297979
Source: Rummagene, which extracts columns of genes from supplementary tables. Genes are given as human symbols even where the study used another organism, and not in the table's order.

Column: 41598_2024_67249_MOESM3_ESM.xlsx-Foglio1-Unnamed_2
Genes (74): ABCA7, ACACA, AHCTF1, AMER2, APOB, ATG7, CDH23, CHD4, CLEC2B, CUBN, CXCL12, DENND11, DICER1, DNAH12, DNAH9, DPF3, DSCAM, FAT2, FAT4, FBXO16, FNDC10, GYS1, HECTD4, HERC2, HMCN1, HUWE1, KMT2C, LAMA1, LAMA3, LCOR, LRP2, LYST, MACF1, MFHAS1, MYCBP2, NEB, NUDT3, NUP205, OAZ2, PAG1, PCSK5, PDE4DIP, PEAK1, PHF21A, PKHD1, PKHD1L1, PRELID3A, PRKDC, PRLR, RAB3C, RORA, SACS, SCN9A, SLC24A4, SP1, SPSB1, STARD9, STRBP, SVEP1, SYNE3, TFDP2, TG, TPP2, UBTF, UNC80, USP34, USP54, USP9X, VCAN, VDR, VPS13D, WWC3, ZBTB37, ZNF710
